Source: Rummagene, which extracts columns of genes from supplementary tables. Genes are given as human symbols even where the study used another organism, and not in the table's order.

Genes (13): ABCB4, ABCG5, ALDOB, ALMS1, ASL, ATP7B, CFTR, FAH, HFE, LIPA, NTS, SERPINA1, SLC25A13
Column: f1000research-7-16154.nxml--Gene
Caption: metabolism, amino acid metabolism, the urea cycle, or the regulation of lipid metabolism ( **Table 1**)  Selected inherited disorders associated with hepatic fibrosisATP7BHFESLC40A1 TFR2 HAMP HJVABCG5 ABCG8ABCB4ALDOBFAHASLSLC25A13LIPASERPINA1CFTRALMS1NN

Paper: PMC6024236
